Paper: PMC8791982 (part 2 of 2)
Gene lists read by software from the paper's tables and supplementary files (Rummagene). Names were converted to human gene symbols, whatever the organism studied; row order is not kept.

Column: 41467_2022_27987_MOESM7_ESM.xlsx-Sheet1-Unnamed_1
Caption: patient-matched primary breast and brain metastatic RNA and DNA samples from a cohort of 4**5**  Supplementary Data 5
Genes (1251): AADAC AADACL2 ABCA6 ABCB5 ABCC11 ABCC8 ABI3 ABI3BP ACAN ACKR1 ACKR3 ACP5 ACSBG1 ACSL5 ACTL8 ACTN2 ADA2 ADAM12 ADAM33 ADAMTS12 ADAMTS14 ADAMTS2 ADAMTS5 ADAMTSL1 ADCY8 ADGRD1 ADGRG5 ADGRL3 ADH1A ADH1B ADH1C ADIPOQ ADRA2A ADTRP AEBP1 AGBL2 AGT AGTR1 AIF1 AIM2 AKNA ALDH1B1 ALDH1L1 ALOX15B ALPK2 AMPD1 ANGPTL2 ANGPTL5 ANKRD18B ANKRD22 ANKRD29 ANKRD30A ANO1 ANTXR1 ANXA10 AOAH AOC3 AOX1 APC2 APLP1 APOBEC3A APOBEC3G APOL1 APOL3 APOL4 APOL6 AQP4 AQP7 ARHGAP15 ARHGAP25 ARHGAP28 ARHGAP9 ARHGEF15 ARPP21 ARRDC5 ARSI ART4 ASB2 ASPN ATCAY ATP1A2 ATP1B2 ATP2A3 ATP2B2 ATP8A2 ATRNL1 AVPR1A AZIN2 B3GAT1 B9D2 BACH2 BANK1 BATF BATF2 BATF3 BCAS1 BCL2A1 BEND4 BEND6 BEX1 BGN BHLHE22 BHLHE41 BHMT2 BICC1 BIRC3 BLK BMAL2 BMX BNC2 BRINP3 BSN BST1 BST2 BTBD19 BTLA BTN3A2 BTN3A3 C12orf75 C16orf96 C1QL1 C1QTNF5 C1R C1S C1orf162 C3 C6 C7 CA10 CA14 CA4 CA6 CACNA1A CACNG7 CADM2 CADM3 CALHM6 CALML5 CAMK2A CAMK2B CAMK4 CAMP CAPN11 CARD11 CARMIL2 CASKIN1 CASP10 CATSPER1 CATSPERH CBFA2T3 CCBE1 CCDC141 CCDC170 CCDC175 CCDC69 CCDC80 CCDC88B CCL11 CCL13 CCL14 CCL19 CCL2 CCL21 CCL5 CCL8 CCN4 CCN5 CCND2 CCR1 CCR2 CCR4 CCR5 CCR7 CCR8 CCRL2 CD19 CD1C CD1E CD2 CD200 CD200R1 CD209 CD247 CD274 CD28 CD300E CD33 CD34 CD36 CD38 CD3D CD3E CD3G CD40 CD40LG CD48 CD52 CD6 CD7 CD74 CD80 CD83 CD86 CD96 CDH11 CDH13 CDH2 CDH6 CDH7 CDSN CEACAM21 CECR2 CELF3 CETP CFAP161 CFP CHGB CHRDL1 CIITA CILP CILP2 CIMIP2A CLDN11 CLDN14 CLDN5 CLEC10A CLEC17A CLEC1B CLEC2B CLEC4C CLEC9A CLGN CLIC2 CLIC5 CLIC6 CLMP CLNK CLU CLVS2 CMTM2 CMTM7 CNDP1 CNIH3 CNTN2 CNTN3 CNTN6 CNTNAP2 CNTNAP4 COL10A1 COL11A1 COL12A1 COL14A1 COL15A1 COL1A1 COL1A2 COL3A1 COL5A1 COL5A2 COL5A3 COL6A1 COL6A2 COL6A3 COL6A6 COL8A2 COL9A1 COL9A3 COMMD3-BMI1 COMP CORIN COXFA4L2 COXFA4L3 CP CPA3 CPED1 CPLX2 CPM CPXM1 CPXM2 CPZ CR1 CR1L CR2 CRB1 CRB3 CREB3L1 CRISPLD2 CRLF2 CRYAB CSF1 CSF2RB CSH2 CSMD2 CSMD3 CSRP2 CST2 CST7 CTLA4 CTNNA2 CTNNA3 CTNND2 CTRB2 CTSG CTSK CTSV CUX2 CXCL10 CXCL11 CXCL12 CXCL13 CXCL14 CXCL9 CXorf49 CXorf65 CYBB CYGB CYP11A1 CYP1B1 CYP2S1 CYP4A11 CYP4F22 CYP7B1 CYP8B1 CYSLTR1 CYSLTR2 CYTH4 CYTIP DACT1 DCC DCD DCHS2 DCLK1 DCN DCT DEFA1 DENND5B DERL3 DHRS9 DIRAS2 DLK1 DLX5 DLX6 DNAI1 DNAJC5B DNASE1L3 DNER DOC2B DOCK11 DOCK2 DOK1 DOK2 DPP4 DPP6 DPT DPYSL3 DPYSL5 DTHD1 EBF2 EBF3 EDA2R EDARADD EEPD1 EGFL6 EGFLAM ELAVL3 ELFN1 ELOVL2 EMB EMILIN1 EMX2 ENAM ENOX1 ENPP5 ENTPD2 EOMES EPHA7 EPSTI1 EPYC ERAP2 ERFE ERVV-1 ESR1 ETNPPL ETV7 EVC2 EXOC3L4 F13A1 F2RL2 FABP4 FAIM2 FAM107A FAM131B FAM135B FAM50B FAM78A FAM78B FAP FASLG FAT3 FBLN5 FBLN7 FBN1 FBN3 FBP1 FBXL7 FCER1A FCMR FCN1 FCRL1 FCRL2 FCRL3 FCRL5 FCRL6 FFAR3 FGF10 FGF7 FGL2 FHL5 FHOD3 FKBP5 FLT3LG FMN2 FMNL3 FMO1 FMOD FNDC1 FOLR2 FOXC2 FOXD1 FPR3 FST FSTL5 FYB1 G0S2 GAB3 GABBR2 GABRA1 GABRA2 GABRA6 GABRB1 GABRB2 GABRB3 GABRG2 GALNT5 GAP43 GAPT GAS1 GAS6 GASK1B GATA2 GBP1 GBP2 GBP4 GBP5 GBP6 GBP7 GCNT4 GDF1 GDF5 GEM GFAP GFI1 GFRA1 GIMAP1-GIMAP5 GIMAP2 GIMAP4 GIMAP5 GIMAP6 GIMAP7 GIMAP8 GIPC2 GJB1 GLDN GLI2 GLI3 GLT8D2 GNLY GOLGA8Q GPC3 GPC5 GPC6 GPR132 GPR137C GPR141 GPR158 GPR174 GPR65 GPR68 GPR84 GPSM3 GRAP2 GREM1 GRIA2 GRID2 GRIK2 GRIK4 GRM3 GRM8 GRP GSC GSTA1 GXYLT2 GYPA GZMB GZMH GZMK H1-1 H2AB3 HAND2 HAP1 HAPLN2 HAS2 HBA1 HBA2 HBB HCN1 HCN2 HDC HHATL HHEX HIC1 HLA-DMA HLA-DMB HLA-DOA HLA-DPA1 HLA-DPB1 HLA-DQA1 HLA-DQA2 HLA-DQB1 HLA-DQB2 HLA-DRA HLA-DRB1 HLA-DRB5 HLA-G HLX HMCN1 HOXA10 HOXA6 HOXA7 HOXA9 HOXB2 HOXB3 HOXB6 HOXC6 HOXD10 HOXD4 HOXD8 HOXD9 HPSE2 HRC HRCT1 HS3ST3A1 HS3ST3B1 HSD17B6 HSH2D HTR1F HTRA1 HTRA3 HTRA4 IBSP ICAM1 ICAM2 ICOS ICOSLG IDO1 IER3IP1 IFI16 IFI35 IFNG IGF1 IGFBP2 IGFBP4 IGFN1 IGLL1 IGLL5 IGSF10 IGSF9B IKZF1 IKZF3 IL10RA IL12RB1 IL15RA IL16 IL18R1 IL21R IL23R IL24 IL2RB IL2RG IL31RA IL32 IL33 IL33R IL4I1 IL5 IL6 IL7 IL7R INHBA INS-IGF2 INSYN2B IRF1 IRF4 IRF8 IRS1 ISM1 ITGA10 ITGA11 ITGA4 ITGAD ITGAL ITGAM ITIH2 ITK ITPRIPL1 JAK3 JAML JAZF1 JCHAIN KCNA3 KCNAB2 KCNC1 KCNH1 KCNH7 KCNJ15 KCNJ8 KCNMB4 KHDC1 KIAA0319 KIAA1549L KIF19 KIF1A KIF26A KIF26B KIF5A KIF5C KLHDC7B KLHL3 KLHL32 KLK4 KLRC3 KLRC4-KLRK1 KLRD1 KLRF1 KLRG2 KLRK1 KRT14 KRT16 KRT86 KRTAP2-1 KRTAP5-8 LAG3 LAIR2 LAMC3 LAMP3 LAMP5 LAX1 LBH LBX2 LCK LDB2 LEF1 LGALS12 LGI1 LGI2 LGI3 LHX2 LIF LILRA4 LILRB1 LILRB2 LILRB5 LIMD2 LIMS4 LMAN1L LMTK1 LOXHD1 LOXL1 LPAR3 LPAR4 LRFN5 LRP1 LRP1B LRRC15 LRRC18 LRRC4B LSP1 LST1 LTB LTF LUM LY75 LY9 LYZ MAG MAGEA12 MAP1B MAPK10 MAPK4 MAPK8IP2 MARCHF10 MATK MBOAT4 MBP MCTP1 MEDAG MEIS2 MEIS3 MEOX2 METTL24 MFAP5 MGAM2 MGARP MICB MIEN1 MILR1 MLC1 MLKL MLLT11 MME MMP1 MMP11 MMP12 MMP13 MMP2 MMP20 MMP23B MMP3 MMP9 MNDA MOB3C MOBP MOG MOXD1 MPEG1 MS4A1 MS4A2 MSC MSH4 MSRB3 MT3 MUC12 MUC3A MUSK MX2 MXRA5 MXRA8 MYEOV MYH1 MYH13 MYH15 MYH2 MYH3 MYH4 MYH8 MYLK2 MYO1G MYRF MYT1L MZB1 NACAD NANOS1 NBL1 NCAM1 NCAN NCKAP1L NCR1 NEFL NEUROD1 NFAM1 NHSL2 NIBAN3 NID2 NKAIN2 NKD2 NKPD1 NKX6-2 NLRC5 NME8 NOX4 NPC1L1 NPIPB9 NPR1 NPTX1 NPTX2 NRCAM NRG1 NRG3 NRK NRXN1 NRXN3 NSG2 NTNG1 NTRK3 NUGGC NWD1 OAF OASL ODAD1 OGDHL OLFML2B ONECUT2 OR13D1 OR14A2 OR2T29 OR52N4 OR7A5 OR7C1 OSBPL7 OTUB2 OXT P2RX1 P2RY10 P2RY13 P2RY6 P2RY8 P4HA3 PABPC5 PAK3 PARP15 PATL2 PAX3 PAX5 PAX6 PCDH10 PCDH20 PCDH7 PCDHA1 PCDHA9 PCED1B PCK1 PCOLCE PCP4 PCSK4 PDE10A PDE1B PDGFRA PDGFRL PDIA2 PDPN PDZD4 PDZRN4 PEX5L PF4 PGAM2 PGAP4 PHACTR3 PHGR1 PHYHIPL PI16 PIGR PIK3AP1 PIK3CG PIM2 PKNOX2 PLA2G2A PLA2G2D PLA2G4A PLA2G5 PLA2G7 PLAAT4 PLAC8 PLAU PLCB2 PLCL2 PLD5 PLEK PLEKHH1 PLIN1 PLIN4 PLP1 PLPP4 PLVAP PLXNC1 PMEL PMP2 PNMA6A PODN PODNL1 POSTN POTEM POU2AF1 POU2F2 POU6F2 PPARGC1A PPBP PPIAL4D PPP1R14A PPP1R16B PPP1R27 PRB1 PRB2 PRB4 PRDM1 PRDM8 PRF1 PRKCB PRKD1 PROCR PRR21 PRRX1 PRRX2 PRSS1 PRSS12 PRSS23 PSMB8 PSMB9 PSTPIP1 PTAFR PTGDR PTGER1 PTGER3 PTGIS PTH2R PTHLH PTN PTPN22 PTPN7 PTPRC PTPRCAP PTPRR PTPRZ1 PYHIN1 PZP RAB19 RAC2 RAI2 RALYL RAMP2 RAMP3 RARRES2 RASA4 RASAL3 RASGEF1C RASGRF2 RASSF5 RASSF9 RBFOX3 RBM20 RBP5 RFTN1 RFX4 RFX8 RGR RGS13 RGS16 RGS18 RGS7 RHOH RIMBP3C RIMS1 RIMS2 RNASE8 RND2 RNF112 RNF144A RNF152 RNF182 ROBO2 ROR1 ROR2 RPH3A RSAD2 RSPO1 RSPO3 RTP4 RUBCNL RUFY4 RUMY3 RUNX1T1 RYR2 S100B SALL4 SAMD3 SAMD9L SASH3 SCAND3 SCARA5 SCG2 SCG3 SCGB1D2 SCGB3A1 SCGB3A2 SCML4 SCN1A SCN4A SCN7A SCNN1B SCRG1 SCUBE2 SDK1 SDR16C5 SEC14L5 SELE SELL SELP SELPLG SEMA3A SEMA3D SEMA5A SERPINA3 SERPINB9 SERPINF1 SERPING1 SEZ6L SFRP2 SFRP4 SGCD SH2D1A SH2D2A SH2D3C SH3GL2 SHC3 SHE SHISA2 SHISA6 SHISAL2A SHOX2 SIGLEC6 SIGLEC8 SIRPB1 SIRPB2 SIRPG SIT1 SKAP1 SLAIN1 SLAMF1 SLAMF6 SLAMF7 SLAMF8 SLC12A1 SLC12A3 SLC16A5 SLC17A7 SLC19A3 SLC1A3 SLC1A6 SLC1A7 SLC22A3 SLC2A3 SLC30A10 SLC31A2 SLC38A11 SLC38A3 SLC4A4 SLC6A1 SLC7A11 SLC8A2 SLCO1A2 SLCO5A1 SLFN12L SLIT1 SLIT2 SLIT3 SLITRK1 SLITRK2 SMIM24 SMOC1 SMTNL1 SNAP25 SNAP91 SNCB SNCG SNX20 SORCS1 SORCS2 SORCS3 SOX11 SOX17 SOX18 SOX2 SP140 SPARC SPHKAP SPI1 SPN SPOCK3 SPON1 SPP1 SPTA1 SPTB SRCIN1 SRPX SRRM4 ST18 ST3GAL2 ST6GAL2 ST6GALNAC4 ST6GALNAC5 ST8SIA2 ST8SIA3 ST8SIA4 ST8SIA5 STAP1 STAT4 STEAP1 STEAP2 STMN4 STX11 STXBP5L SUCNR1 SUGCT SULF1 SULF2 SUSD3 SUSD5 SVEP1 SYN1 SYNC SYNDIG1 SYP SYT12 SYT4 SYT9 SYTL5 TAGAP TAGLN3 TAMALIN TAP1 TASL TBC1D3E TBX21 TBX5 TCEAL2 TCEAL6 TCIM TDO2 TENM3 TENM4 TENT5B TENT5C TESC TESPA1 TEX13B TF TFEC THBS2 THBS4 THEMIS THSD7A THY1 TIGIT TIMP4 TLDC2 TLL1 TLR10 TLR4 TM6SF2 TMC8 TMEFF2 TMEM119 TMEM176A TMEM176B TMEM178A TMEM200A TMEM200C TMEM225B TMEM244 TMEM269 TMEM273 TMEM38A TMEM59L TMIGD3 TMPRSS12 TMPRSS15 TNF TNFAIP2 TNFRSF13B TNFRSF14 TNFRSF18 TNFRSF1B TNFRSF4 TNFRSF9 TNFSF11 TNFSF12 TNFSF13B TNFSF4 TNNT3 TOX TPPP3 TPSAB1 TPSB2 TPSD1 TRABD2A TRAF1 TRANK1 TRAT1 TRHDE TRIM69 TRIM9 TRPA1 TRPM3 TSHZ2 TSHZ3 TSPAN11 TTBK1 TUBB2B TUBB4A TULP2 TWIST1 TWIST2 TXLNB TYR TYRP1 UBA7 UBASH3A UBD UBE2L6 UNC80 UPP2 UQCR11 VAT1L VCAM1 VCAN VEGFC VGLL3 VSIG4 WAS WDFY4 WDR49 WDR86 WIPF1 WNT10A WNT10B WNT2 WNT5B WT1 XAF1 XCL1 XG XPNPEP2 ZAP70 ZBP1 ZBTB16 ZC3H12D ZCCHC12 ZCCHC18 ZFHX4 ZFP57 ZIC1 ZIC2 ZIC3 ZIC5 ZNF175 ZNF366 ZNF385B ZNF492 ZNF536 ZNF683 ZNF697 ZNF831 ZP2

Column: 41467_2022_27987_MOESM8_ESM.xlsx-Sheet1-Unnamed_1
Caption: and 39 patients respectively (Fig. 1a). 13 ER+/HER2− (which we designate as luminal) (29%), 1**6**  Supplementary Data 6
Genes (481): AADAC AADACL2 ABCA6 ABCB5 ABI3BP ADAM12 ADAM33 ADAMTS12 ADAMTS2 ADAMTS5 ADGRD1 ADH1A ADH1B ADIPOQ ADRA2A AEBP1 AGT AGTR1 AIF1 ALPK2 ANGPTL2 ANO1 ANTXR1 AOC3 APC2 APLP1 AQP4 ARHGAP25 ARHGAP28 ARHGAP9 ARPP21 ARSI ASPN ATCAY ATP1A2 ATP1B2 ATP2B2 AVPR1A BACH2 BGN BICC1 BLK BMX BNC2 BRINP3 BTBD19 C12orf75 C1QL1 C1QTNF5 C1R C1S CA10 CAMK2B CCBE1 CCDC141 CCDC69 CCDC80 CCL19 CCL21 CCN4 CCN5 CCR4 CCR7 CD1C CD2 CD200 CD209 CD247 CD28 CD34 CD36 CD3D CD3E CD3G CD40 CD52 CD6 CD74 CD96 CDH11 CDH2 CELF3 CHGB CHRDL1 CIITA CILP CILP2 CLEC10A CLEC2B CLMP CLU CMTM7 CNDP1 CNIH3 CNTNAP4 COL10A1 COL12A1 COL14A1 COL15A1 COL1A1 COL1A2 COL3A1 COL5A1 COL5A2 COL5A3 COL6A1 COL6A2 COL6A3 COL6A6 COL8A2 COMP COXFA4L2 CPA3 CPXM1 CPXM2 CR1 CRISPLD2 CRYAB CSF2RB CSMD3 CTLA4 CTNNA2 CTSG CTSK CXCL11 CXCL12 CXCL9 CYGB CYP7B1 CYTH4 CYTIP DACT1 DCN DERL3 DNASE1L3 DNER DOCK2 DOK2 DPP4 DPT DPYSL3 DPYSL5 EBF2 EBF3 EGFLAM ELAVL3 EMB EMILIN1 ENAM EOMES EPHA7 ETNPPL EVC2 F13A1 F2RL2 FABP4 FAP FBLN5 FBLN7 FBN1 FCER1A FCMR FCN1 FCRL2 FCRL3 FCRL5 FGF10 FGF7 FHOD3 FMN2 FMO1 FNDC1 FOLR2 FOXD1 FPR3 FST FSTL5 G0S2 GAB3 GABBR2 GABRA2 GABRB1 GABRG2 GAP43 GAPT GAS1 GAS6 GDF1 GEM GFAP GFRA1 GIMAP6 GIMAP7 GIPC2 GLDN GLI2 GLT8D2 GPC6 GPR132 GPR174 GRAP2 GREM1 GRIK2 GRP GXYLT2 GZMK HAND2 HAS2 HBA2 HBB HCN2 HDC HHATL HHEX HIC1 HLA-DMB HLA-DQB2 HMCN1 HOXA10 HOXA9 HOXB3 HOXD10 HOXD4 HOXD8 HOXD9 HS3ST3A1 HTRA1 HTRA3 ICOS IGF1 IGFBP4 IGFN1 IGLL5 IGSF10 IL10RA IL15RA IL16 IL18R1 IL24 IL2RB IL2RG IL32 IL33 IL33R IL6 INHBA INSYN2B IRF4 IRF8 IRS1 ISM1 ITGA4 ITIH2 JAML JCHAIN KCNA3 KCNJ15 KCNJ8 KIF1A KIF26B KIF5A KIF5C KLK4 KLRD1 KRT14 LAMC3 LAX1 LCK LGI1 LILRB1 LILRB2 LILRB5 LOXHD1 LOXL1 LRP1 LRRC15 LSP1 LTB LUM LY9 LYZ MAP1B MAPK4 MCTP1 MEDAG MEOX2 MFAP5 MLC1 MME MMP1 MMP11 MMP12 MMP13 MMP2 MMP20 MMP3 MOBP MOG MPEG1 MS4A1 MS4A2 MSC MSRB3 MT3 MUC12 MXRA5 MYH1 MYH13 MYH2 MYH4 MYH8 MYO1G MYRF MYT1L NBL1 NCAM1 NCAN NEFL NHSL2 NID2 NKX6-2 NOX4 NPR1 NRCAM NRG1 NRXN1 NTNG1 NUGGC OGDHL OLFML2B P2RX1 P2RY8 P4HA3 PARP15 PAX6 PCDH10 PCDH7 PCK1 PCOLCE PDGFRA PDGFRL PDPN PDZD4 PDZRN4 PHACTR3 PIK3CG PLA2G2D PLAC8 PLIN1 PLIN4 PLP1 PLPP4 PLXNC1 PMP2 PODN POSTN POU2AF1 POU6F2 PRB1 PRB2 PRDM1 PROCR PRRX1 PTGDR PTGER3 PTN PTPRC PTPRZ1 PZP RAC2 RAMP2 RARRES2 RASA4 RBFOX3 RFX4 RFX8 ROR2 RSPO3 S100B SALL4 SCG2 SCGB3A2 SCN1A SCN4A SCN7A SCUBE2 SELP SEMA3A SEMA3D SEMA5A SERPINF1 SFRP2 SFRP4 SGCD SH2D1A SH3GL2 SHOX2 SIGLEC6 SIGLEC8 SIRPB2 SKAP1 SLAMF1 SLAMF6 SLAMF7 SLC12A3 SLC19A3 SLC22A3 SLC2A3 SLC30A10 SLC38A11 SLC38A3 SLC6A1 SLC7A11 SLFN12L SLIT2 SLIT3 SNAP25 SNCB SORCS3 SP140 SPN SPOCK3 SPON1 SPP1 SRPX ST3GAL2 ST6GAL2 ST8SIA4 STMN4 SUCNR1 SUGCT SULF1 SULF2 SVEP1 SYN1 TAGAP TASL TBX5 TCEAL2 TENM3 TENM4 TESPA1 THBS2 THBS4 TMC8 TMEM119 TMEM176A TMEM176B TMEM200A TMEM59L TNFRSF1B TNFRSF9 TNFSF12 TNFSF4 TNNT3 TPSAB1 TPSD1 TRAF1 TRIM9 TRPA1 TSHZ2 TSHZ3 TUBB2B TUBB4A TWIST1 TWIST2 UBASH3A UNC80 VCAM1 VCAN VEGFC VGLL3 WNT10A WNT2 XPNPEP2 ZAP70 ZCCHC12 ZFHX4 ZIC1 ZIC2 ZNF536

Column: 41467_2022_27987_MOESM15_ESM.xlsx-Sheet1-Unnamed_11
Caption: (Supplementary Data 12). Fifteen regions of recurrent focal amplifications (including chr17q12, 8p11.23, 8q23.3, and 20q**13**)  Supplementary Data 13
Genes (15): ARID5B CDK4 CDK6 ERBB2 ETNK1 FOXA1 GATA3 IGF1R MECOM NSD1 PHOX2B PTPN1 SS18 TGIF1 ZFP36L1
